Paper: PMC6276789 (part 1 of 2)
Gene lists read by software from the paper's tables and supplementary files (Rummagene). Names were converted to human gene symbols, whatever the organism studied; row order is not kept.

Column: NIHMS1510876-supplement-2.xlsx-Up_in_Cdh1ko_v_other-Up_in_Cd1-_-_Pik3Ca_tuors_compared_to_all_other_mouse_models; NIHMS1510876-supplement-2.xlsx-Up_in_Cdh1_ko_v_other-Up_in_Cdh1-_-_Pik3Ca_tumors_compared_to_all_other_mouse_models
Caption: blocks on the right-hand side of Figure S3A, expanded in Figure S3B; see also **Table S1**
Genes (938): ADAMTS2 SERPING1 ABI3BP CDC42EP3 C1QB LOXL1 DENND4A KLRG1 SNED1 WWP1 CPXM2 MCTP1 STAT4 TWIST2 ENC1 MFGE8 PITPNA CD40 MCUB FGF2 CYSLTR1 MXRA7 KLRD1 BTLA EXOC3L2 KIRREL1 GPR171 GPR34 SCN7A SLIT3 PLA1A CD2 LEP CFP MGP C1QTNF2 PRRX2 ASB2 RIPK1 MFAP5 POFUT1 DCLRE1C MX1 BNC2 SLC11A1 TIPE3 PLAAT3 SYDE1 CPT1A COL8A2 TIMP2 GSN ADAM9 CD163L1 ANTXR1 CXCR3 PPIC RECK RPS4Y2 FZD1 C5AR1 LIMA1 CHIT1 MANBA CD180 SLC26A7 PDE4D FCGR1A STON1 SLC15A3 CCDC102A HCLS1 NTN4 TGFBR1 CD63 DCLK1 RAB11B EVI2A WFDC3 CCR5 LRP1 CTSH MSC OLR1 WLS RNF180 CD6 PLSCR4 VGLL3 KLHL1 THBS2 SNAI1 CD5L MRPL33 NUAK1 FCRLA VEGFC SLAMF7 ABI3 COL2A1 SAMD4A SOD3 FKBP10 NSMAF CYBB ARTN GPR183 COL12A1 TNFRSF17 KCNJ15 AP1S2 GPX3 CCDC68 CYP26A1 CCL4 IGH TBX21 LYNX1 PLA2G2D P2RY10 IGFBP5 ARHGAP30 VAV1 PAX1 LUM PPM1H TANC2 RUNX1T1 RNF166 PTPN22 EMP1 TIFAB TRPV6 FXYD6 OLFML3 LAMB3 ITGB2 CHD9 CSRP2 NUMBL MSRB3 KLHL6 IBSP HTR2B PTGS2 MYO1G CD200R1 SCNN1A MRGPRF LRRK1 MYO1F LAYN ADAM12 WASF2 AHNAK HIC1 RGS10 MAP3K14 CTTN OSGIN2 ARHGAP9 ENOX1 MAFB SOX14 EMP3 CSN1S1 IL33 RUNX2 IL2RA OSMR CLEC9A SH3PXD2B RND3 RAB3IL1 SNAPC5 SPN SOCS5 LRIG3 CD86 SHC1 THY1 XCL1 PTGIR FCGRT SERTAD4 COL6A2 LGR5 CD79B GREM2 SRPX2 APBB1IP FOXP3 FLI1 CD8A MAN1C1 TNFSF4 HCK LMCD1 PARP11 NPAS2 SLC39A13 MARCKS WNT2 DIO2 SPI1 NKG7 LRIT1 CH25H ADGRG2 PLCB2 RSAD1 COL5A1 NCF1 CD68 CD83 PIK3AP1 ERG PDGFD ZFP14 MYO9B COL1A1 ACAN PCOLCE2 HP PTX3 MCOLN2 LOXL4 ADAP2 ACOX3 PDGFRA IFNG SNX20 TREM2 GADD45B FKBP9 EPYC FGR LHFPL2 ELN RHOJ CXCL16 DIO3 ALX3 CTSC PODN TMED10 AEBP1 PJA2 HFE STING1 BICC1 PLXDC2 NTNG1 POU2F2 NCR1 ADAMTS12 CD53 CALD1 SEC24D IL18R1 VIM DENND1C PARP14 AICDA NAGLU SKI CCDC126 VAMP5 WIF1 KISS1R HSD11B1 LTBP3 FBLN7 SDC3 FAS L3MBTL3 MYD88 FMNL1 CD74 RPE65 PARP8 TNFSF13B SLC38A10 SYT12 FAT1 ADGRE1 SERINC5 ADGRA2 TNFSF8 LOX MMP19 RNF135 FNDC3B GRB14 EPSTI1 NNMT PORCN CCL2 ITM2B THBS4 PLCE1 PALLD CIITA CCR2 CCL7 NAT14 ZNF638 COL4A6 GPC1 SDC2 CHPF REEP5 INPP5D CALCRL BTK CRLF2 CLEC11A ZEB1 ANXA2 CCDC80 SDCCAG8 FCRL1 CCR6 NFAM1 CYP7B1 C3AR1 FGL2 PFKFB4 GFRA1 SMOC2 MS4A1 OSM MGAT1 FAP MEFV CD84 TICAM2 CD3D SIAE CD69 GALR2 MSN SAMHD1 TBX18 PTGER3 PRR16 FSTL1 TNIP3 PROKR2 S100A4 NFIC LY9 SYT8 CYS1 DKK2 PTPRO TTLL5 TNN IL1R1 P3H3 KLHL30 CD302 FBN1 CD276 IL12B MPEG1 NEBL ADAM17 CRLF1 PCOLCE IGFBP4 KIF26B CTSS MMP10 COLGALT1 ITGAE KCNS1 GLT8D1 PDGFRL PDGFRB LAG3 ARL11 PAM NEURL3 CD47 DKK3 STX11 GZMK SRPX ERCC2 CYTIP HPS1 ASAP3 PDGFB TLL1 ZBTB4 SPON1 LCP2 ZMYM6 TNFSF14 TSPAN17 SAMD9L EFNA5 PTPRC MAMDC2 PLEK IRF5 SELENOP MYOF CHAD GIMAP4 CCR1 CCN5 VASN IL2RG OOSP1 STK38L DPT PLAU THBD RASSF2 SERPINH1 NCKAP1L SLC41A2 IGSF6 HCST PARP3 TLR8 SERPINF1 ZEB2 CCDC121 CILP CD52 RNASE6 CBX6 GBP6 COL11A1 SCARA3 IL23R SCRG1 MMRN1 ANGPT4 TNC C1QA SPSB1 BPGM CSF1R LAIR1 IL2RB CD48 RIGI LPXN SFRP2 CRTAC1 TNFRSF11B KCTD11 CTSF LRPAP1 UNC5B DNM1 SUMF1 NAAA ARHGAP25 SIRPA HEXA NLRC4 DSE COL3A1 GPR35 WFDC12 GAS6 AK1 BMP2 CREB3L2 OAS3 DDAH1 ASPN TNFRSF13B RGS18 NRROS TNFRSF25 CFD AIF1 PIP4K2A ZNF418 TCF4 MOXD1 CD8B ANTXR2 SOX9 FXYD5 LRRFIP1 BGN IL17RA HP1BP3 CCN4 CX3CL1 NDEL1 SELPLG SEMA7A TLR1 VDR PLEKHG1 PCDHGA7 NT5E CCL17 ARHGAP6 HTRA3 IGSF10 PCSK5 S100A6 HOXC6 PLOD2 NBL1 CCL5 CYLD BMPER KIF9 GAL3ST4 NFKBID CD80 CCN2 TNS3 GRK5 PDCD1 IL1B SELP CCR7 IDS FNDC1 PDPN IRX1 OSBPL5 CD248 FCMR LGI4 SWAP70 HACD4 ZBTB3 FBXL8 PSTPIP1 CRABP1 ZNFX1 B3GNT8 ENDOD1 BATF2 RGS14 GPATCH1 CTSK ZSWIM6 XPNPEP1 ZC3H12D KAT6A POSTN FBLN2 COLEC12 IL6ST FMOD HVCN1 CNRIP1 BMP1 GLIPR1 CPXM1 CYB5R3 GIMAP1 TAP2 MMP3 FZD6 COL24A1 CNR2 COL5A2 LGALS1 CXCR6 RAB32 CD3G SLC12A4 FBLN5 XKRX ZFHX3 EHBP1L1 PI16 PKIB JCHAIN ACTN1 AXL C3 COL8A1 CDON LYL1 FCGR2B KIFAP3 IRAK4 LIME1 CCL1 COL1A2 CYP2R1 RASGEF1C IL10RA SFRP4 NLRP3 CST3 ATP10A WAS GCC1 CHST12 MYO7A COL5A3 MTMR7 MFAP4 EOMES PDLIM2 CACNA1G KLF2 SLFN5 COL6A1 SYK ZNF260 GDF9 KCTD12 MEOX2 BLTP3B TGFB3 TLR7 HACD3 ITGBL1 MICAL2 AR CP MTCH1 ANXA8 PROS1 TWIST1 PLEKHA2 HPGD B3GNT3 PRELP HOXD3 MATN4 SOCS1 CD22 TMEM178A FLT3 MXRA8 CPEB1 C2 OSBPL3 LTA WWP2 BLK ESR1 POGLUT3 MFAP3 ZFP36L1 IL21R SLC25A45 IRF8 GNA14 PLA2G4A SLAMF6 CCK WNT11 CBX7 VSX1 MDFIC PRG4 ZBTB38 ARHGAP15 SCX P2RY6 GPR68 CTSD PRDM1 TBC1D2B TMEM190 LST1 RBM5 ARHGAP45 IL7R GPR82 NBEAL1 RFTN2 TNFSF11 COL10A1 HEATR5B CCL3 GNS SYT15 SEC23IP TMEM119 RTN4RL1 CTSW BANK1 PRSS23 SMOC1 TNFSF12 CDC50A EXT1 OGN TYROBP NFATC1 GPR33 EMILIN1 IGFALS MMP13 LGMN MRC1 CTSB BACE1 ITGB7 LY86 EVI2B P2RY13 TM4SF1 LRRC17 FRK PLEKHO2 CD37 SKAP1 AKNA FOXI1 KLRK1 HSF4 GPR84 FGF18 KDELR3 REG3G ORAI3 SCML4 CD300E GIMAP7 SHOX2 CCNB3 MMP25 CYTH4 CD7 TGFBI RFTN1 BMAL1 PTGIS TMEFF2 ZFP36L2 QKI UNC5CL TGFBR2 IGFBP7 RIN1 ADAMTS16 CSGALNACT2 OLFM1 IL16 LRRC9 CORO1A ADCY7 FMN1 DDR2 PITPNM3 CCL11 SULF1 IFNGR1 SLAMF9 SEMA4D ARSK FCER1A TGFB1I1 CHRM1 CSGALNACT1 LTB MLH3 SLCO3A1 CYGB CXCL9 GALNT2 LHFPL6 MRC2 C1R LPAR1 TUBB2A ITGA11 PCDHB11 TPBG SLC66A3 CRIP1 TIMP3 THBS3 OVCH2 BCL6 GNG11 PRAMEF12 SUSD3 TMEM43 PLD4 RHOH PDE11A LAPTM4A SLC6A6 TMBIM1 LRRC25 F2RL1 VIT ITGB5 GJA1 CXCR5 FST TIPE2 C1QC LOXL3 IGFBP6 SLC16A4 NKD2 APOL6 POU2F3 CAMTA2 SPP1 FCER1G LAX1 PLAAT1 ANGPT1 IKZF2 SOBP TBC1D8B CD33 HEXB GDF3 STEAP4 SMPD1 AOAH ITGAM PDCD1LG2 MS4A7 AVPR1A RBMS1 ISLR FZD2 NOX4 FN1 SVEP1 DNAJC1 MMP12 SLC7A8 OMD WNT5B ST8SIA4 SERPINB9 C1QTNF3 DOK3 BHLHE41 CRTAP ZMYND15 MEGF10 PIK3R5 FKBP7 ARHGAP22 SCARF2 GRIA3 GPER1 VCAM1 SLC24A3 CCN1 CBFA2T3 PTK2B TMEM106B LAT2 GDF10 SELE ECM1 PARP4 LAPTM5 PLS3 ADCY2 HTRA1 EDIL3 SLC9A9 LTBP2 SLC35A5 SCN1B KCNA6 DSEL ITM2A APOE TRPM6 CCDC70 SLC6A2 ADD3 ANGPTL4 RGL1 P2RY12 IL4R ARRB2 BMP15 IMPG2 EXTL2 MME GULP1 GNGT2 TIMP1 CDH11 RUNX3 PCDHB14 RASGRP4 MGA ALPK1 FOXS1 SASH3 FASLG GLIPR1L2 ELK3 CD96 NUPR1 DOCK2 UNC13D NLRC3 HMCN1 NPTN CKAP4 GSG1L WNT9A DCN SLC39A1 RSPO1 FZD8 FUT7 SLC39A14 UHMK1 CLEC5A TFPI2 RAB31 PCDHB7 AMZ1 MUC20 SERINC1 PLA2G15 MMP11 FKBP14 KCNS3 KIF1B SLC2A10 RPGRIP1L SP100

Column: NIHMS1510876-supplement-2.xlsx-Down_in_Cdh1_ko_v_other-Down_in_Cdh1-_-_Pik3Ca_tumors_compared_to_all_other_mouse_models
Caption: blocks on the right-hand side of Figure S3A, expanded in Figure S3B; see also **Table S1**
Genes (1701): E2F8 KISS1 SFTPB RGS9 HAND1 ARL5B NPSR1 SERPINF2 TM4SF5 KEL SOX21 PLLP SLC34A3 FOXP2 EMILIN3 ATP6V0A4 LRP2 KCNF1 CDX2 CFAP52 GEN1 OBP2A IL36B OPN4 NEK2 CEL STK33 CCDC40 FA2H CEND1 CDCA8 EXO1 DIP2B CD177 KRT34 FANK1 IL31RA SVOPL DYNLRB2 CST9 GJB1 ABCA12 DRC2 TRIM62 ITIH3 TTK KRT33A FBXL14 MLXIPL DBF4 ABCB11 SGCZ USH1C DMBX1 SULT4A1 AADAC ATMIN CBS MRPL11 S1PR5 UGT2A3 ZBBX IGF2BP3 CBLN2 COL4A4 ADGRF1 GPA33 PLA2G10 KDM3A KDM5D PMF1 DLX3 TRHR PDE4C ANKLE1 SLCO4C1 SLC22A23 HCRT KCNE1 KNTC1 NCAPH2 HKDC1 SLC38A5 LRRC28 ATP6V1G2 RPH3A PDLIM5 DDX25 PDE1C TRPM3 ARPP21 ZBTB16 SLC2A1 NUDT11 SLC1A6 SMCP SLC44A4 ZMYND19 MRPS2 PITPNM2 WDR17 KRTAP8-1 MYPN OTOR ITIH4 CDC7 OMG OTOP3 SVOP SHD PROK2 SPATA20 DCST1 ANKRD2 IMPA2 ST8SIA5 TUBG1 IRX6 ITIH1 CAPNS2 TROAP SLC17A4 MYT1 HSD17B2 GINS4 FHAD1 BCO1 UTP14C SLC26A4 NKX2-5 FOXA3 GRHPR SAA4 POPDC1 EDN3 RSPH14 HTR3A TUBE1 ARHGAP20 ODAD4 SHMT2 SLC10A1 PPAN SEMA5B AGR2 HSPA1L HMGA2 NETO1 CDC45 VDAC1 FAR2 ASIC2 WFIKKN1 SLC25A2 H3C1 ACP3 AIRE HOXB13 FBXO7 CFAP65 HNF4A SST HCN3 SLC25A18 PDX1 CABYR RUFY3 CCNB2 GNMT PRODH2 MBL2 CHEK1 APC2 PFKL SLC4A5 CDCA7 SERPINA12 HOXA2 EEF1G UPB1 MYCL GSPT2 LRRC3B CHN1 PDYN PHB1 NPAS1 ADCYAP1 LRTM2 SLC4A9 PPY EID3 NRSN1 PCDH8 PKLR SLC35D3 IGSF9 ORC1 BEST2 PPM1E SLC20A2 PAFAH1B3 F13B VIP ICA1 HBQ1 TMEM144 FOXM1 SPAM1 HPCA SMPD3 ATP2B2 RAG2 IGLL1 KRTAP13-1 DSCC1 RACGAP1 KIF22 ANKRD9 PGC UMOD GRTP1 AGR3 RAB3A SPAG6 PCSK9 POLR1A MAD1L1 NLRP10 ASIC5 IL20RB DNER GNG13 NTSR1 CYP24A1 TNNI3 GTSF1 CPLX1 PLCZ1 PPP1R14D CBLN4 PUS1 HK2 CCNA2 EDARADD ERCC6L CENPP GSTT4 FBXO16 SYT7 LSM3 SCG2 DCTD CMTM5 CCDC32 OTOP2 OLFM3 CADM2 NRCAM SH3GL2 GYPA RAB33A CRMP1 TRPV3 PXMP2 SORCS1 BRD8 ABCG8 C1QTNF4 PEX1 GAST UTS2 SYP IL1A PFKFB1 EVPL SCG5 PI4K2B RESP18 MCM2 BARHL1 KRTAP5-2 OTC ZKSCAN2 FBXO15 SHH NECAB3 COL22A1 CDH16 FGF13 ABCA4 CHST8 GDF2 VWC2 HOXB9 SLC25A33 AQP11 IL1RAP AFM GMNN NDUFA12 PSCA L3MBTL4 SCGB3A2 DEPDC1 MCCC2 PBLD HELLS CFHR1 TAGLN3 LIN7B CYP4X1 ADAM11 AP3B2 SLC6A1 ACHE GC ICAM4 PDXP PANX3 PLEK2 MTHFD1L CACNB4 IDO2 GLI1 KCNJ16 TRPC5 PCP4L1 NKX6-3 DHRS7C ZMYND10 NSUN7 FGL1 LRRC19 ALX1 LONRF3 TTC36 TRIM63 CSMD3 ARL14 PSD2 NETO2 ONECUT1 CALN1 PHOX2A GUCA2A SYCN CDH4 LIM2 MCOLN3 SPRY4 SPHKAP HMX1 MRPS30 PLA2G2F ATP7B TFF2 ITPA GML GOT2 CENPE CCNF KCNE5 PRSS2 ASGR1 SLC23A1 CUZD1 NSL1 HHIP TST CPB1 LAMP3 CFAP44 SEZ6L2 GJE1 GIP RNFT2 STIL GOLT1A ADORA1 RNF157 SPOCK2 PDZK1 CRYBB2 RHD AGRP MAGEE2 CHRNA9 SHROOM2 PDSS1 SOAT2 KIF4A ASB9 MPP3 CHAF1B CCNB1 HDDC2 BMP8B RBP2 TECTB GRIN3A CTRL DIRAS1 BAG2 KCNJ1 PROX1 CRYBB1 STAB2 HOXA3 ADARB2 PTCD3 MRPS35 FOXD4 KLK10 EYA1 ST8SIA2 CDH20 VSIG2 SYT16 SYT4 GNG4 CCDC13 INSL5 EGR4 LEAP2 PRODH SLC25A31 NDC1 OLAH TGFA DAPL1 ART5 KCNH5 KRT86 CST8 ATP1B2 DAP3 RGS7 AMBN SLC4A1 CTNNA3 ALOX12B GALNT13 FMO4 PHLDA2 RRH SLC7A14 EN2 KCNU1 P2RX1 CHRNA10 CAPN6 ATP8A2 MT3 SYCE2 TRAIP H1-8 NXPH2 DCX PEX19 OPRK1 CHRND TFRC OVOL1 ERC2 SEMA4G DIO1 PTCRA NEFL PCDHA5 KHDRBS2 GCAT TRPM5 SV2A ICA1L GPM6A FSD1L ELOVL2 PLCXD2 SLC25A21 NEIL3 BAAT VSIG1 ALDH3B2 MAPK8IP1 CABP2 S100A5 RSPH4A RALYL H4C8 RAB39B GNB3 ENPP6 KCNC4 TIMM44 NAP1L2 NRK ADAMDEC1 GRIK1 SCEL CRISP1 LIMCH1 PAX3 AANAT CPLX3 CLTRN RASSF6 LHX1 TCERG1L PTPRT DNASE1L2 PEMT MRO TSPOAP1 SLC5A12 LMO3 PPP1R12B CDCA3 SLC13A4 YIPF7 KCNK4 SLC22A1 MS4A10 TRIM9 SLC6A11 PAH MTTP XKR5 PNMA8A DRD2 BPIFC C1QBP SSTR4 HRG RHAG SUPV3L1 CALCB SALL4 GP2 CELA1 PPP1R1C LIN9 IL36RN SERPINB7 PXT1 ITPKA TAC4 TRIAP1 SLC51A PRKAG3 PDE6C UNC13A AKR1D1 ENTPD3 TEKT5 PIK3C2B CDCA5 CCNO SYNGR3 PPL RAX SLC27A5 PDIA2 GRM3 BCAN GHRL PPIF HAUS2 LRRC23 KLF14 MAPK12 GGT7 FKBP4 MICAL2 IGSF11 CPNE9 POLQ CHCHD6 DPF1 ACY1 SLC25A27 TRIM15 NRIP3 MCF2L HAO1 ZWILCH SHISA3 SLC38A3 ACER1 TCF23 ARHGEF7 CPA6 DACH2 GPLD1 ACR PSMA7 DDC TDRD9 CACNG2 DOHH PPFIA2 SPSB4 NKPD1 FAT3 ABCA13 CHD5 RANBP3L CORT WNT3 WSCD1 HES2 ATP2C2 SLC6A3 TM4SF20 MYH8 GABRA4 CECR2 FOXC2 SNAP25 HMGA1 ABCG5 EFHC2 GJA3 NCK2 SUV39H1 MYO15B MDH1B EGFL8 BHMT2 RPP25 CNFN SCN1A XTBD1 KRTAP3-3 SPINK4 BAIAP2L1 PKHD1 PON1 CACNG3 CYP8B1 JOSD1 REG4 RTKN2 SCN10A MYF6 KRT76 SLC25A42 DYNLT5 SALL3 PLAC1 NR0B2 HOXD10 KCNJ12 TMT1B NCAPH CYC1 NXPH3 MRPS22 AOC1 SP7 ASIC3 C8B PAX4 FGF22 LHX2 ESRRG A1CF CENPV EGLN3 BRCA1 KRT32 PDC RGS6 MMD2 SPATA19 HEMK1 KRT84 ANKRD13B JPH1 PLAGL1 EPHA8 SLC5A10 SLC8A3 PIK3C2G CLEC4G CACNA1B AMPH KCNE2 ACSM5 LRRC4C GSX2 OTOG PCDHA3 GLS2 PCDH20 MPPED1 HEPACAM DDX4 MASTL PNMA1 SLC4A10 KCNT1 NGRN SERPINA6 ESPN TONSL LPO EFNA3 GADL1 PZP CNTN6 SERPINI2 TREH TMEM191C SERPINA5 ADPRHL1 CENPF NME4 KLK9 STYK1 OC90 TM4SF4 NPB ASB4 PNOC CACNG6 SPAG5 HOXD13 SUV39H2 SEZ6 SCN8A LRR1 GRWD1 MUC2 TINAG PMFBP1 POLR1D RRAGD OLIG2 MSH2 CSPG5 KLHL29 IAPP BPIFA1 AFG2B GLYAT PYCR3 RAD51 RLN1 NUP155 POLD3 DBX1 DEPDC1B APOF TECTA CHRNA4 FXN ELOVL3 TREX2 PRPH GRP KRT25 DISP3 DCDC2 MAGI1 ST6GAL2 SP8 DNAAF11 RNASE1 LYPD2 NR1H4 PLCXD1 APOA4 CFAP53 NMRAL1 TECRL ETV2 CCIN FBXO32 RNF186 CPNE6 GAL3ST1 SMYD3 METRN PRG3 USP29 GRIFIN NEUROG2 DNASE2B CPNE4 UPK1A ATP6V0E2 PLN RCL1 TPX2 CBR1 JPH3 HS3ST2 NAGS APBA2 LRRTM2 ABLIM3 LRFN5 ENAM HYI FGF14 SPINK5 SERPINA10 GLTPD2 HIC2 COX6B2 ADH4 TMC5 KBTBD12 PLK1 NKX2-3 CHRNA5 RPS6KA6 HOXC13 SLC6A18 GNG3 TDO2 GCG MMP24 POMC LRRC10 HMX3 GPT DUSP15 VPS37B VSIG8 DAW1 LRRC8B TIMP4 CLDN17 DNAAF1 KCNB1 LRRTM1 LINGO2 MRPS7 COXFA4L2 COQ6 EDN2 ECHDC3 BMP4 SLC5A2 MYO1A CDKL1 GRPR SLC26A1 ADHFE1 NRGN ANK2 CHRNB2 SNCB PNLIPRP2 CHRNA2 CHAF1A VWCE MAGEL2 NR2E3 FSTL5 CACNB1 XKR6 TXNRD3 TSPAN10 PLA2G12B PTH CLCNKB CACNG1 PTCH1 CNNM1 SPC24 CYP1A1 SNCAIP MARCO ORC6 CRYBB3 CLEC2L CTRC ADCK5 LIPH POLE KLF1 DHRS2 GFUS CSAD CACNG5 DAB1 ZRANB3 SGPP2 DEFB129 SCNN1B UPP2 CD320 DSC1 ABCC2 DUS1L KRTAP4-7 MAP3K6 TULP2 FOLR1 ANKK1 SEZ6L SLC30A2 SLC17A3 MPO SLC6A14 CLEC4F HECW2 ODF4 STARD4 AARD GTSE1 GATA4 SLC22A9 CES5A TNIK GCGR SLC38A4 AQP9 SCG3 SGK2 MRPL15 LCE1B NEK11 PITX3 CGA ZCWPW1 DTWD1 IFITM5 STYXL1 DGKB RAB9B H1-10 TTC21A JPH4 RRM1 GCK GABRB1 RSPO3 NEFM MELK IHH NOL4 PAX9 TMPRSS15 CUBN ABCB6 GCKR SPAG1 CEP55 SLC25A15 CLDN22 KRT16 KRTAP16-1 GRID1 PHF21B PIP5KL1 MYO7B TMEM74 FOXG1 WNT3A RAD9B ACOT4 HPX NKX6-2 CDC25C LHX9 HES5 LIPC GINS1 COPG2 TRIM27 KCNJ3 KCNIP2 CFAP263 FAM3D SCGN TG TRIM67 NTSR2 MPST SFTPA1 AWAT2 PSAT1 GRAMD1C CHIA CACNB2 PLA2G1B LONRF2 ACBD7 GABRD CADPS TCF19 FOXD3 ALPK2 RHBDL1 FABP6 ATP4B SYNGR1 LRFN2 PLG GJB6 OLIG1 GRIN2C PASK RIBC2 CCL25 RFC5 KRTAP17-1 PAX7 BHMT AKAP14 LRRTM3 RRP15 MEP1A TRAF4 TTC9B L3MBTL1 MCM7 GPC2 TYRP1 ENTPD8 HOXD1 POU6F2 DLGAP1 KCND2 MYL10 LYPD5 CHRNA7 POC1A TEAD4 TEKT4 CCKBR OXNAD1 EPHA5 F3 ISL2 PCBD1 FGA KCTD8 RBM38 BCHE SERPINB2 ALLC IL36A EEF1A2 SLC25A23 KRT24 DNASE1 FAM3B PAQR5 BLM PCNX2 DTYMK KRT33B DLGAP2 SLITRK4 UPK3B CCNA1 PADI3 LPIN1 GLOD5 GATD3 TSPAN15 TBC1D21 DDX3Y KIF12 SLC17A1 INHBE KRT35 NECAB2 CPA1 FLACC1 SH3GL3 MPL MKI67 NRXN1 CMTM4 CAP2 GPR22 SKP2 PRPH2 PTF1A MEIG1 H2AX CPVL STMN3 PTBP2 SULT1E1 AURKB TSGA13 NRG3 NUDT5 SCT ELFN2 WEE1 RPA2 EVX1 PIM3 RXFP2 LEFTY2 NPPB PTK6 GABRA5 TBXT NMNAT2 GATA5 STOML3 PLXNB3 SLC47A1 SCTR WDR59 LHFPL4 ART1 ACE2 CLDN16 SPP2 DUSP16 KRT1 TTC9 HTR2C GKN2 LRRC3 UBQLN3 ST8SIA3 IDI2 KREMEN2 WNT6 SMPD4 MT4 DTL NUP133 MS4A3 LAP3 ADD2 KLK5 MAP3K7 SPRR1B CDH7 DPF3 NIPAL1 NR2E1 POLD2 SLN CLIC3 SLC23A3 PRIM1 SLC22A6 SGCA MST1 PUF60 IL36G FIGNL1 RHCG PNCK FLNC CASKIN1 PARP1 NTRK1 HLF NRM GKN1 TMEM121B CNGA2 RAD51B ELAVL2 ANXA9 BUB1B ACOT12 TRIM31 RPTN ONECUT2 DKKL1 POPDC2 PHEX PACRG KPRP SMC1B TH IGFBPL1 XIRP1 PCSK2 KIF15 LYG1 RECQL4 QPRT ANXA10 BIRC5 CLDN11 GFI1B POLR3G LBX1 TREML1 CPN1 HS3ST3A1 ASTN2 TMEM82 SLC6A19 ALG13 CLDN19 TMPRSS4 ETNK2 SYT5 DLGAP5 EPX BRSK2 DMPK LRRC34 CDHR5 KLK7 COLEC10 CALCR LSS TMEM52 PBK GJD4 SLC24A5 SLC18A1 PCSK1N DPYS SDS SERPINB11 CLSTN3 FREM2 HNF4G HPD PDHA1 PRAME PAK5 PROM1 PPP1R3G OPN1MW RDH16 MIP MAPK8IP2 SLITRK5 OIT3 GP9 TGM3 GCNT3 SCNN1G AGMAT AZGP1 AGER SULT1C2 ST18 GAD2 FETUB PNLIPRP1 HOXD11 CCL28 GPR21 HMX2 NOG PDK1 IGF2BP1 NKX2-1 IFRD2 F12 PADI6 KLK6 KRT4 EGFL6 ISX RHPN1 KRT27 KRTAP6-2 OPCML F11 GDAP1L1 CHST13 NPC1L1 FTCD ZFP57 PPFIA3 OCA2 RAD51AP1 PNMT SORCS3 DPYSL5 ERRFI1 RETNLB NLRP6 LHFPL3 SPDEF SPRR2F CCNE1 KCNK3 CPA4 PHYHIP KLHL31 HRH3 CLDN1 HRNR TLX3 CTSG OTOP1 KL SYPL2 GABRA3 ST6GALNAC1 SPINK2 HYDIN ANKRD6 MOS CORIN PRR11 HMMR BARX1 AQP8 CLPS PSAPL1 COL20A1 CENPA THPO PHACTR3 KLF15 TARBP2 ZP3 GJD2 CELF6 CKAP2 OTX2 SMOX KRTAP2-4 ANKEF1 L1CAM ODAM GPR83 KCNB2 TPO FOXK1 TCF21 DKK1 MYBPHL THSD7B SPAG16 MSTN GPR37 SCGB1A1 NRG4 NKX2-2 SLC37A1 RORB DSPP IVL PPP1R1B RPA1 MYOD1 ACY3 NR1I2 UNG BTC CNPY1 DOK7 TEKT1 PLA2G3 G6PC1 OOEP ZFP64 CDT1 SLC26A3 DLL3 SLC7A13 GRM8 CDCA2 SLC34A2 KRT82 DYRK1A LRAT TAB3 KIF21A CLDN2 MCM5 SPINK8 SLC22A7 ZDBF2 MEPE DPP10 TMPRSS5 ADGRF4 FZD10 DUSP4 CNTN4 ARNT2 SLC30A10 TAF1D ACTL6B MCM8 GSTA4 HIRIP3 NEUROD6 CPS1 FEZF2 KIF11 ELOVL4 TACC3 RRM2 CORO6 KRT36 ATP6V1G3 CACNA2D4 HAT1 DYNC1I1 SP5 NPPC ZIC1 CEP83 RCVRN PTPN5 SYT1 RIT2 GDAP1 BAIAP2L2 CHCHD4 KCNIP4 KRT71 SATB2 SPC25 REC8 FGF20 CCDC85A NPPA MIOX TBR1 TRPA1 FGD6 CRYGS INHBC RHBG SARM1 GPR158 KLK4 SGO1 GRPEL1 HAP1 MRPL53 GPR12 L2HGDH CELF3 TEX12 MAP3K9 CKAP2L OTUD3 CLDN18 CNIH3 CALB2 BPIFB6 ALDH5A1 RAD18 SPRR3 ANKS4B KRTAP12-1 CTRB1 VSNL1 TRIM10 ACOXL SLC22A2 KIF23 NR4A3 PEX5L RALGPS1 NME6 KCNJ11 HAL CYP46A1 AADAT SLC22A17 TSGA10IP ETNPPL CDK3 MXD3 ATL2 TBX20 PRKAR1B ABHD11 LMOD2 NR4A1 ZP2 CCDC116 SLC35F1 KLK12 NELL2 SOWAHA NCAN SLC5A11 TMEM54 RIMBP2 RBP3 CCKAR PRDM13 RRN3 PSORS1C2 SKOR1 TM6SF2 GPX2 HMGCS2 GPX6 SLC27A2 TMEM116 PKHD1L1 FGF6 KRTAP26-1 CAND2 TTYH1 SPIRE2 C8G CYP7A1 ASB17 DEGS2 KRTAP3-1 TMEM59L HSPA14 DCT HASPIN NHLH2 LRRC27 SLC39A5 SBK1 PARD6B BAIAP3 ALOXE3 INHA THEM5 PCSK4 BEX3 UCN FOXA2 ASF1B AGTR1 GPD1 ROS1 F9 GATA1 INSM1 BPIFB2 NOXA1 GOT1L1 SERPINA7 PCDH9 DOK5 NOTUM ADGRG7 TAT ASPA TPSAB1 KNDC1 NKX3-2 DCPS MADCAM1 CACNG4 CRP CENPI GFAP WFDC1 NAP1L5 HCN1 LRRTM4 CDK5R1 NOC4L DSC3 EFNB3 GUCA2B ADAMTS18 PIGA DAAM2 MASP2 MMEL1 TRIP13 JAKMIP2 PIP5K1B SERPINC1 REEP6 APOB TEAD2 ELANE CYP1A2 KLHL23 DCDC1 RUNDC3A GABRG2 ASIC1 GRM5 KLKB1 PCDHGB7 ADAT2 VSX2 RIMS1 MATN1 GABRG3 SOCS7 NUSAP1 PANK1 SLC34A1 WNT7A KNL1 RSPO4 SI SLC6A12 ATP4A GJB5 H2AC6 DLX2 CCDC81 TGIF2 AURKA CENPH HHATL CTH TBC1D24 PPAT HNF1A MAP3K13 GPR151 PNKD PHF19 SLC35F4 NCAPD2 APCS S100A3 ZPLD1 SLC6A17 OPRL1 RAB3B OLFM2 CDKN3 ATP1B4 SRD5A2 SHMT1 SV2B ST8SIA1 ZCCHC12 NRL FEZF1 IQGAP2 ADCY8 CRYGN SLC7A3 ASPH CRIP3 ZIC3 SULT6B1 RPS6KL1 FGFBP1 KRT31 KRT2 IFNA4 C8A MYBPC3 IGF2BP2 MORC4 SLC17A2 KRT26 RIMS2 ATCAY PRG2 ACSM1 HIGD1B GFRA4 SEC14L3 MUC13 LIG1 SCN11A ALDH8A1 UROC1 NCAM2 B3GNT5 LRGUK TRPC1 DISP2 CUX2 PTPN4 MRPL12 MCM10 SH3BP4 RLBP1 HNF1B TDRD1 IL25 PGBD5 ESCO2 BEX2 ELMOD1 SLC17A8 CHRNA3 AMDHD1 LIPF VWA2 DHFR SHBG GEMIN5 B3GAT2 ACADS TMIGD1 CASP14 GP5 LY6G6C SERPINA9 DLX1
